Gene lists read by software from the paper's tables and supplementary files (Rummagene). Names were converted to human gene symbols, whatever the organism studied; row order is not kept.

Genes (41): ACKR2, AGMAT, AOX1, ARL14, CAPG, CDCP1, CMPK2, EPS8L3, ESPN, FAP, FCGR1A, GALNT3, GBP1, GBP6, IFI44, IFI44L, IFI6, IL10, ISG15, KLHDC7A, LAMP3, MUC13, MYO7B, NEURL3, NPR1, PCSK9, PLA2G2A, RHOH, RUFY4, S100A4, SLC34A2, SLCO2A1, STAT1, TGFBR3, THSD7B, TINAGL1, TNN, UBXN10, VIL1, XDH, ZDHHC23
Column: SupplementaryFile1.docx-1-gene

Genes (39): AGR2, ANKDD1B, ANO9, AREG, C6, CDHR5, CFTR, COLEC10, CXCL10, CXCL11, CXCL8, DCDC2, DDX60, DDX60L, DNAH11, FGFR4, FOXQ1, GJB1, HAVCR1, HERC6, IDO1, ITK, LY6E, MAOB, MUC3A, PCDHGA8, PSMB9, PTCHD4, SAMD9, SAMD9L, SEMA3E, SFRP4, STAP1, SULT1E1, TIMD4, TRIM31, TTPA, UGT2A3, UNC93A
Column: SupplementaryFile1.docx-1-gene_1

Genes (41): AMN, ASPG, BATF, BATF2, C15orf62, CA12, CUBN, CYP19A1, CYP26A1, EPSTI1, F2, FGF23, GDF2, GLYATL1, HKDC1, HNF1A, IFIT2, IFIT3, ITIH5, KLRD1, LIPC, LSP1, LYVE1, MMRN2, OAS2, OAS3, OASL, OIT3, ONECUT1, P2RY6, PAQR5, PHYHIPL, PLEKHG6, PLEKHH1, RET, RTKN2, SLC39A5, TC2N, TNFSF13B, TRIM22, WDR72
Column: SupplementaryFile1.docx-1-gene_2

Genes (39): ACP5, ANGPTL6, ANPEP, ASIC2, B3GNT3, C5AR2, CBLC, CCL8, CD300LF, CES3, CLDN5, DNAH9, DPEP1, EFCAB5, FCGBP, FUT2, HNF1B, HRC, HSD11B2, HYDIN, ISG20, ISX, LAMA1, LAMA3, MMP25, MX1, MYH14, NGFR, NLRP12, ONECUT2, PITPNM3, PLEKHA4, RNF213, SAMSN1, SEMA6B, SLC5A11, SLFN13, SOX10, XAF1
Column: SupplementaryFile1.docx-1-gene_3

Genes (20): CXCL10, CXCL8, DDX60, EGFR, GBP1, IFI44, IFIT2, IFIT3, IL10, IRF1, ISG15, MX1, OAS2, OAS3, OASL, PSMB9, STAT1, TP53, USP18, XAF1
Column: SupplementaryFile1.docx-2-Name

Genes (10): CXCL10, DDX60, IFI44, ISG15, MX1, OAS2, OAS3, OASL, STAT1, XAF1
Column: SupplementaryFile1.docx-3-GSE210058; SupplementaryFile1.docx-3-GSE159720

Paper: PMC13624073
